Paper: PMC11165779
Source: Rummagene, which extracts columns of genes from supplementary tables. Genes are given as human symbols even where the study used another organism, and not in the table's order.

Column: 12864_2024_Article_10484.nxml-Table_4-Gene
Genes (5): ZFAT, INHBA, LYPLAL1, PAK1, MATN2

Column: 12864_2024_10484_MOESM8_ESM.xlsx-Sheet1-Table_S4_The_description_and_GO_annotation_of_the_gene_with_100_kb_upstream_and_downstream_of_the_significant_SNP
Genes (12): MATN2, INHBA, ZFAT, EPC1, ZNF704, LYPLAL1, PAK1, AQP11, ACTN3, SMYD3, ZBTB10, SPTBN2
